Paper: PMC12451012
Gene lists read by software from the paper's tables and supplementary files (Rummagene). Names were converted to human gene symbols, whatever the organism studied; row order is not kept.

Column: 41392_2025_2390_MOESM1_ESM.docx-0-Gene
Genes (16): AKR1B10 LCN2 EGFR IL10 ITGB1 MRC1 COL3A1 ITGA5 CCL22 RNASE1 CA2 CAPN8 ERBB2 LGR4 CD274 IL6

Column: 41392_2025_2390_MOESM1_ESM.docx-6-All_marker_genes
Genes (40): KIT CD4 KLRD1 CD160 IL7R CCNB2 LUM IL1B DCN CD79A MS4A2 CD8B CCNA2 CCR7 KRT19 KRT81 KIR2DL4 GZMB CDH5 KRT18 S100A9 AURKB TPSB2 CST7 CFD CD68 MZB1 JCHAIN VWF NCOR2 EPCAM ENG GNLY PECAM1 MS4A1 CD8A CCL4 TPSAB1 DERL3 S100A8
